Paper: PMC12143328
Source: Rummagene, which extracts columns of genes from supplementary tables. Genes are given as human symbols even where the study used another organism, and not in the table's order.

Column: mmc7.xlsx-Sheet1-Table_S6_cis_trans_GPPL_and_asthma_association_statistics
Genes (1789): A1BG AAMDC AARSD1 ABHD14B ABO ACAA1 ACADM ACADSB ACAN ACE ACE2 ACHE ACOT13 ACP1 ACP5 ACP6 ACRBP ACVRL1 ACY1 ACY3 ACYP1 ADA ADA2 ADAM12 ADAM15 ADAM22 ADAM23 ADAM8 ADAM9 ADAMTS13 ADAMTS15 ADAMTS16 ADAMTS4 ADAMTS8 ADAMTSL2 ADAMTSL4 ADAMTSL5 ADD1 ADGRD1 ADGRE1 ADGRE2 ADGRE5 ADGRF5 ADGRG1 ADGRG2 ADH1B ADH4 ADIPOQ ADM AFAP1 AFM AFP AGER AGR2 AGRN AGRP AGT AGXT AHCY AHNAK AHNAK2 AHSG AHSP AIF1L AKR1B1 AKR7L ALCAM ALDH1A1 ALDH3A1 ALDH5A1 ALPI ALPP AMBP AMIGO2 AMN AMOT AMPD3 AMY2A AMY2B ANG ANGPT1 ANGPT2 ANGPTL1 ANGPTL2 ANGPTL3 ANGPTL4 ANGPTL7 ANKMY2 ANPEP ANXA1 ANXA2 ANXA3 ANXA5 AOC1 AOC3 AP1G2 APBB1IP APCS APEX1 APLP1 APOA1 APOA2 APOA4 APOBR APOC1 APOD APOE APOF APOH APOL1 APOM APP APPL2 APRT ARB2A AREG ARFIP1 ARG1 ARHGAP1 ARHGAP5 ARHGEF10 ARHGEF5 ARL2BP ARSA ARSB ART3 ART5 ASAH1 ASAH2 ASGR1 ASGR2 ASPN ASPSCR1 ASRGL1 ASS1 ATF2 ATOX1 ATRAID ATRN ATXN10 ATXN3 AXL AZU1 B3GNT7 B4GALT1 B4GAT1 BAG3 BAIAP2 BANK1 BCAM BCAN BCAT1 BCHE BCL2L11 BCL2L15 BDNF BECN1 BGLAP BGN BIN2 BLMH BLNK BLVRB BMP10 BMP4 BMP6 BMPER BOC BOLA1 BPIFA2 BPIFB1 BPIFB2 BRDT BRK1 BRSK2 BSG BST1 BST2 BTC BTD BTN2A1 BTN3A2 C19orf12 C1QA C1QL2 C1QTNF1 C1QTNF5 C1QTNF9 C1R C1RL C1S C1orf116 C1orf56 C2 C3 C4BPB C5 C6orf58 C8B C9 CA1 CA11 CA12 CA13 CA14 CA3 CA4 CA5A CA6 CA9 CABP2 CACNB3 CACYBP CALB1 CALCA CALCB CALCOCO1 CALCOCO2 CAMKK1 CANT1 CAPG CAPS CASP1 CASP10 CASP2 CASP3 CASP4 CASP7 CASP8 CAT CBLIF CBLN4 CBS CCDC50 CCDC80 CCER2 CCL11 CCL13 CCL14 CCL15 CCL16 CCL17 CCL18 CCL19 CCL2 CCL20 CCL21 CCL22 CCL23 CCL24 CCL25 CCL26 CCL27 CCL28 CCL3 CCL4 CCL5 CCL7 CCL8 CCN1 CCN2 CCN3 CCN4 CCN5 CCS CD101 CD14 CD160 CD163 CD164 CD164L2 CD1C CD200 CD200R1 CD207 CD209 CD22 CD226 CD244 CD248 CD27 CD274 CD276 CD28 CD2AP CD300A CD300C CD300E CD300LF CD300LG CD302 CD33 CD34 CD36 CD38 CD4 CD40 CD40LG CD46 CD48 CD5 CD55 CD58 CD59 CD5L CD6 CD63 CD69 CD7 CD70 CD72 CD74 CD79B CD80 CD83 CD84 CD86 CD8A CD99 CD99L2 CDA CDCP1 CDH1 CDH15 CDH17 CDH2 CDH23 CDH3 CDH5 CDH6 CDHR1 CDHR2 CDHR5 CDKN1A CDKN2D CDNF CDON CDSN CEACAM1 CEACAM16 CEACAM19 CEACAM20 CEACAM21 CEACAM3 CEACAM5 CEACAM6 CEACAM8 CELA2A CELA3A CELSR2 CEMIP2 CEP112 CEP20 CEP43 CEP85 CES1 CES2 CES3 CETN2 CETN3 CFB CFC1 CFD CFH CFHR4 CFHR5 CFI CFP CGREF1 CHAC2 CHAD CHCHD10 CHCHD6 CHGA CHGB CHI3L1 CHIT1 CHL1 CHLSN CHMP1A CHMP6 CHRDL1 CHRDL2 CILP CIRBP CKAP4 CLC CLEC10A CLEC11A CLEC12A CLEC14A CLEC1A CLEC1B CLEC3B CLEC4A CLEC4C CLEC4D CLEC4G CLEC4M CLEC5A CLEC6A CLEC7A CLGN CLIP2 CLMP CLSTN2 CLSTN3 CLU CNDP1 CNPY4 CNTN1 CNTN2 CNTN3 CNTNAP2 COCH COL15A1 COL18A1 COL1A1 COL24A1 COL28A1 COL2A1 COL3A1 COL4A1 COL5A1 COL6A3 COL9A1 COLEC12 COMMD1 COMP COMT COQ7 COX5B CPA1 CPA2 CPA4 CPB1 CPB2 CPE CPM CPOX CPPED1 CPQ CPVL CPXM1 CPXM2 CR1 CR2 CRACR2A CREG1 CRELD1 CRELD2 CRH CRHBP CRIM1 CRIP2 CRLF1 CRNN CRTAC1 CRTAM CRYBB1 CRYBB2 CRYGD CRYM CRYZL1 CSF1 CSF1R CSF2 CSF2RB CSF3 CSF3R CSNK2A1 CSPG4 CST1 CST3 CST5 CST6 CSTB CTBS CTHRC1 CTRB1 CTRC CTRL CTSC CTSD CTSE CTSF CTSH CTSL CTSO CTSS CTSV CTSZ CUZD1 CX3CL1 CXADR CXCL1 CXCL10 CXCL11 CXCL12 CXCL13 CXCL16 CXCL17 CXCL5 CXCL6 CXCL8 CXCL9 CYB5R2 CYTL1 DAAM1 DAPK2 DARS1 DBI DCBLD2 DCC DCTPP1 DCXR DDAH1 DDC DDR1 DDT DECR1 DGCR6 DHRS4L2 DIPK2B DKK1 DKK3 DKK4 DKKL1 DLK1 DLL1 DMP1 DNAJA4 DNAJB1 DNAJB6 DNAJC21 DNAJC6 DNER DNM1 DNM3 DNMBP DNPEP DNPH1 DOCK9 DPEP1 DPEP2 DPP10 DPP4 DPP6 DPP7 DPT DRAXIN DRC8 DSC2 DSCAM DSG2 DSG3 DSG4 DTD1 DTX3 DTYMK DUSP29 DUT DYNC1H1 DYNLT1 DYNLT3 EBAG9 ECE1 ECHDC3 ECHS1 ECI2 ECM1 EDAR EDDM3B EDIL3 EDN1 EEF1D EFEMP1 EFHD1 EFNA1 EFNA4 EFNB2 EGF EGFL7 EGFLAM EGFR EGLN1 EHBP1 EHD3 EIF2AK2 EIF2AK3 EIF4B EIF4G1 ELAC1 ELN ELOA ENDOU ENG ENO1 ENO2 ENO3 ENPP2 ENPP5 ENPP6 ENPP7 ENTPD2 ENTPD5 ENTR1 EPCAM EPHA1 EPHA2 EPHA4 EPHB4 EPHB6 EPHX2 EPO EPS8L2 ERBB2 ERBB3 ERBB4 EREG ERMAP ERN1 ERP44 ESAM ESM1 ESYT2 EXTL1 EZR F10 F11 F11R F12 F13B F2 F2R F3 F7 FABP1 FABP2 FABP3 FABP6 FABP9 FADD FAM13A FAM171B FAM20A FAM3B FAM3C FAM3D FAP FAS FASLG FBLN2 FBN2 FBP1 FCAMR FCAR FCER1A FCER2 FCGR2A FCGR2B FCGR3B FCN1 FCN2 FCRL1 FCRL2 FCRL3 FCRL5 FCRL6 FCRLB FES FETUB FGA FGF19 FGF2 FGF21 FGF23 FGF5 FGFBP1 FGFBP2 FGFBP3 FGFR2 FGFR4 FGL1 FHIT FIS1 FKBP14 FKBP1B FKBP4 FKBP5 FLRT2 FLT1 FLT3 FLT3LG FLT4 FN1 FNDC1 FOLR1 FOLR2 FOLR3 FOXO1 FRZB FSHB FST FSTL1 FSTL3 FTCD FUCA1 FUOM FURIN FUT1 FUT8 FXN FXYD5 GADD45GIP1 GAL GALNT10 GALNT2 GALNT3 GALNT5 GALNT7 GAS6 GASK1A GAST GATD3 GBP1 GBP4 GC GCHFR GCNT1 GDF15 GDF2 GDNF GET3 GFAP GFRA1 GFRA2 GFRA3 GGACT GGH GGT1 GGT5 GHRL GIMAP7 GIMAP8 GIP GIPC2 GIPC3 GKN1 GLB1 GLO1 GLRX GLRX5 GLT8D2 GM2A GMPR GMPR2 GNE GNLY GNPDA1 GNPDA2 GOLGA3 GOLM2 GOT1 GP1BA GP1BB GP2 GP5 GP6 GPA33 GPC1 GPC5 GPD1 GPHA2 GPIHBP1 GPNMB GPR15LG GPR37 GPRC5C GRHPR GRIK2 GRK5 GRN GRP GSN GSR GSTA1 GSTA3 GSTM4 GSTP1 GSTT2B GUCA2A GUSB GZMA GZMB GZMH HAGH HAO1 HAVCR1 HAVCR2 HBEGF HBQ1 HBZ HCLS1 HDDC2 HDGF HEG1 HEPACAM2 HEPH HEXIM1 HGF HGFAC HIP1R HJV HLA-E HMBS HMCN2 HMOX1 HMOX2 HNMT HNRNPUL1 HPCAL1 HPGDS HPSE HRC HRG HS1BP3 HS3ST3B1 HS6ST1 HSBP1 HSD11B1 HSD17B14 HSDL2 HSPB1 HSPB6 HSPG2 HYAL1 HYOU1 ICA1 ICAM1 ICAM2 ICAM3 ICAM4 ICAM5 ICOSLG IDI2 IDO1 IDS IDUA IFI30 IFIT3 IFNAR1 IFNGR1 IFNGR2 IFNL1 IFNLR1 IGDCC4 IGF1R IGF2R IGFBP2 IGFBP3 IGFBP6 IGFBP7 IGFBPL1 IGSF21 IGSF3 IGSF8 IGSF9 IL10 IL10RA IL10RB IL12B IL12RB1 IL15 IL15RA IL16 IL17C IL17D IL17F IL17RA IL17RB IL18 IL18BP IL18R1 IL18RAP IL19 IL1B IL1R1 IL1R2 IL1RAP IL1RN IL22 IL22RA1 IL2RA IL31RA IL32 IL33R IL34 IL36G IL36R IL3RA IL4R IL5RA IL6 IL6R IL6ST IL7 IL7R IMPA1 INHBB INHBC INPP1 INPP5D INSL4 INSL5 INSR IPCEF1 IQGAP2 ISLR2 ISM1 ITGA11 ITGA2 ITGA5 ITGA6 ITGAL ITGAM ITGAV ITGB1 ITGB1BP2 ITGB2 ITGB5 ITGB6 ITGB7 ITGBL1 ITIH1 ITIH3 ITIH4 ITM2A ITPA ITPR1 JAM2 JAM3 JCHAIN KAZALD1 KDR KEL KHK KIAA0319 KIF22 KIFBP KIR2DL2 KIR2DL3 KIR2DS4 KIR3DL1 KIR3DL2 KIRREL2 KIT KITLG KLB KLK1 KLK10 KLK11 KLK12 KLK13 KLK14 KLK15 KLK4 KLK6 KLK7 KLK8 KLKB1 KLRB1 KLRD1 KLRF1 KLRK1 KRT18 KRT19 KRT5 KYAT1 KYNU L1CAM L3HYPDH LACRT LACTB2 LAG3 LAIR1 LAMA4 LAMB1 LAMP1 LAMP3 LAT LAYN LBP LBR LCAT LCN15 LCN2 LCP1 LDLR LECT2 LEFTY2 LEPR LGALS1 LGALS3 LGALS3BP LGALS4 LGALS8 LGALS9 LGMN LHPP LIFR LILRA2 LILRA3 LILRA5 LILRA6 LILRB1 LILRB2 LILRB4 LILRB5 LIPF LMNB1 LMOD1 LONP1 LPL LPO LRCH4 LRG1 LRIG1 LRP1 LRP11 LRPAP1 LRRC25 LRRC38 LRRC59 LRRN1 LRTM2 LSM8 LSP1 LTA LTBP2 LTBP3 LTBR LUZP2 LXN LY6D LY9 LY96 LYN LYPD3 LYVE1 LYZL2 LZTFL1 M6PR MAD1L1 MAMDC2 MAMDC4 MAN1A2 MAN2B2 MANF MANSC1 MANSC4 MAP2 MAP2K1 MAP4K5 MAPKAPK2 MARCO MASP1 MATN2 MATN3 MAX MB MBL2 MCAM MCEE MCEMP1 MCFD2 MDK MECR MEGF10 MEGF11 MEGF9 MEP1A MEP1B MEPE MERTK MET METAP1D METAP2 MFAP4 MFAP5 MFGE8 MGMT MIA MIF MINDY1 MLN MME MMP1 MMP10 MMP12 MMP13 MMP3 MMP7 MMP8 MMP9 MOCS2 MPI MPIG6B MPO MRC1 MRI1 MRPL58 MSLN MSMB MSR1 MSTN MTDH MTHFD2 MTHFSD MTIF3 MTSS2 MTUS1 MUC13 MUC16 MUC2 MXRA8 MYBPC1 MYH9 MYL3 MYOC MYOM2 MYOM3 MZB1 NAA80 NAAA NADK NAGA NAGK NAGPA NAP1L4 NAPRT NBL1 NBN NCAM1 NCAM2 NCAN NCF2 NCR1 NCR3LG1 NCS1 NECTIN1 NECTIN2 NECTIN4 NELL1 NELL2 NFASC NFATC1 NFKBIE NFU1 NHERF2 NHLRC3 NID1 NID2 NINJ1 NIT1 NIT2 NME3 NMI NMNAT1 NOMO1 NOS1 NOTCH1 NOTCH2 NOTCH3 NPC2 NPDC1 NPHS1 NPL NPPB NPTX1 NPTX2 NPTXR NPY NRCAM NRP1 NRP2 NT5C NT5C1A NT5C3A NT5E NTF3 NTRK2 NTRK3 NUB1 NUCB2 NUDT16 NUDT2 NUMB NXPH3 OBP2B OCLN ODAM OGA OGFR OGN OLFM4 OLR1 OMD OMG OMP OPLAH OPTC ORM1 OSCAR OSM OSMR OXT P4HB PACS2 PADI4 PAEP PAG1 PALM PALM2AKAP2 PAMR1 PAPPA PARK7 PARP1 PAXX PBLD PCARE PCBD1 PCDH1 PCDH12 PCDH17 PCDH7 PCDH9 PCDHB15 PCOLCE PCSK7 PCSK9 PDCD1 PDCD1LG2 PDCD5 PDCD6 PDE5A PDGFA PDGFB PDGFC PDGFRA PDGFRB PDIA5 PDZD2 PDZK1 PEAR1 PEBP1 PECAM1 PECR PENK PEPD PER3 PF4 PFKFB2 PGA4 PGD PGF PGLYRP1 PGLYRP2 PGLYRP4 PGR PHACTR2 PHOSPHO1 PHYKPL PI16 PI3 PIBF1 PIGR PIK3AP1 PIK3IP1 PILRA PILRB PINLYP PKD1 PKD2 PKLR PKN3 PLA2G10 PLA2G15 PLA2G1B PLA2G2A PLA2G7 PLAT PLAU PLAUR PLB1 PLCB2 PLG PLTP PLXDC1 PLXDC2 PLXNA4 PLXNB2 PLXNB3 PM20D1 PMM2 PMVK PNLIP PNLIPRP1 PNLIPRP2 PNMA1 PODXL PODXL2 POMC PON1 PON2 PON3 POSTN PPBP PPCDC PPL PPP1R12A PPP1R14A PPP3R1 PPY PRAP1 PRCP PRDX2 PRDX5 PRDX6 PRELP PRG2 PRG3 PRKAB1 PRKAR1A PRKAR2A PRKG1 PRKRA PRND PROC PROCR PROK1 PROS1 PRR4 PRRT3 PRSS2 PRSS22 PRSS27 PRSS53 PRSS8 PRTFDC1 PRTG PRTN3 PSAP PSAPL1 PSCA PSIP1 PSMD9 PSMG3 PSMG4 PSPN PSRC1 PSTPIP2 PTGDS PTGR1 PTH PTH1R PTN PTP4A3 PTPRB PTPRC PTPRF PTPRH PTPRK PTPRM PTPRN2 PTPRR PTPRS PTPRZ1 PTS PTX3 PVALB PVR PXDNL PXN PYDC1 PYY PZP QDPR QPCT QSOX1 RAB27B RAB2B RAB44 RAB6A RABEPK RARRES1 RARRES2 RBKS RBM17 RBP2 RBP5 RBP7 RBPMS2 RECK REEP4 REG1A REG1B REG3A REG3G REG4 RELT REN RET RETN RGMA RGMB RGS8 RIDA RIGI RILP RLN2 RNASE1 RNASE10 RNASE3 RNASE4 RNASE6 RNASEH2A RNASET2 RNF149 RNF43 RNF5 ROBO1 ROBO2 ROBO4 ROR1 RRM2B RSPO1 RSPO3 RTBDN RTN4R RUVBL1 RWDD1 S100A11 S100A12 S100A13 S100A14 S100A16 S100A3 S100A4 S100P SAA4 SAMD9L SAT2 SAXO6 SBSN SCAMP3 SCARA5 SCARB2 SCARF1 SCARF2 SCG3 SCGB1A1 SCGB3A1 SCGB3A2 SCGN SCLY SCN4B SCPEP1 SCRG1 SCRN1 SDC1 SDC4 SDCCAG8 SDHB SDK2 SEC31A SEL1L SELE SELL SELP SELPLG SEMA3F SEMA4C SEMA4D SEMA7A SEPTIN3 SEPTIN8 SERPINA1 SERPINA11 SERPINA12 SERPINA3 SERPINA4 SERPINA5 SERPINA6 SERPINA9 SERPINB1 SERPINB6 SERPINB8 SERPINB9 SERPINC1 SERPIND1 SERPINE1 SERPINE2 SERPINF1 SERPINF2 SERPING1 SERPINH1 SERPINI1 SERPINI2 SETMAR SEZ6L SEZ6L2 SFRP1 SFRP4 SFTPA1 SFTPA2 SFTPD SGSH SH2B3 SH3BP1 SH3GLB2 SHBG SHD SHISA5 SHMT1 SIAE SIGLEC1 SIGLEC10 SIGLEC5 SIGLEC6 SIGLEC7 SIGLEC8 SIL1 SIRPA SIRPB1 SIRT2 SIT1 SKAP1 SLAMF1 SLAMF6 SLAMF7 SLAMF8 SLC16A1 SLC27A4 SLC39A14 SLC39A5 SLC51B SLITRK1 SLITRK2 SLITRK6 SLURP1 SMAD3 SMAD5 SMOC1 SMOC2 SMPD1 SMPDL3A SNAP23 SNAP25 SNAP29 SNCA SNCG SNED1 SNX15 SNX5 SOD2 SOD3 SORCS2 SORD SORT1 SOST SPAG1 SPARC SPARCL1 SPESP1 SPINK1 SPINK2 SPINK4 SPINK5 SPINK6 SPINK8 SPINT1 SPINT2 SPINT3 SPOCK1 SPON1 SPON2 SPP1 SPRR3 SPRY2 SPTLC1 SRP14 SRPK2 SRPX SSC4D SSC5D SSNA1 ST3GAL1 ST6GAL1 STAB2 STAT2 STAU1 STC1 STC2 STK11 STX3 STX7 SUGP1 SULT1A1 SULT2A1 SUMF2 SUOX SUSD1 SUSD2 SUSD4 SUSD5 SV2A SWAP70 TACC3 TACSTD2 TAFA5 TALDO1 TBC1D17 TBC1D23 TBCA TBCC TBL1X TCL1A TCN1 TCN2 TCTN3 TDRKH TEK TEX101 TF TFF1 TFF2 TFF3 TFPI TFPI2 TFRC TG TGFA TGFB1 TGFBI TGFBR2 TGFBR3 TGM2 TGOLN2 THBD THBS2 THBS4 THOP1 THPO THSD1 THTPA THY1 TIE1 TIMD4 TIMM10 TIMP1 TIMP3 TIMP4 TINAGL1 TLR1 TLR3 TLR4 TMEM106A TMEM132A TMEM25 TMPRSS11D TMPRSS15 TMPRSS5 TMSB10 TNC TNF TNFAIP2 TNFRSF10A TNFRSF10B TNFRSF10C TNFRSF11A TNFRSF11B TNFRSF12A TNFRSF13B TNFRSF13C TNFRSF14 TNFRSF17 TNFRSF19 TNFRSF1A TNFRSF1B TNFRSF21 TNFRSF4 TNFRSF8 TNFRSF9 TNFSF10 TNFSF11 TNFSF12 TNFSF13 TNFSF13B TNFSF14 TNFSF8 TNR TNXB TOMM20 TOP1 TOP2B TOR1AIP1 TP53I3 TPK1 TPMT TPP1 TPSD1 TRDMT1 TREH TREM2 TREML1 TREML2 TRIAP1 TRIM5 TRIM58 TSHB TSPAN8 TST TTF2 TTR TXLNA TXNDC15 TXNDC5 TXNRD1 TYMP TYRO3 UBAC1 UBE2L6 ULBP2 UMOD UPB1 UROD UROS USP8 UXS1 VAMP8 VASH1 VASN VAT1 VCAM1 VCAN VEGFA VEGFB VEGFC VEGFD VIT VMO1 VNN1 VNN2 VSIG10 VSIG10L VSIG2 VSIG4 VSIR VSNL1 VSTM1 VSTM2L VTI1A VWA1 VWC2 VWC2L VWF WARS1 WAS WASF1 WASF3 WASHC3 WFDC1 WFDC12 WFDC2 WFIKKN1 WFIKKN2 WIF1 WNT9A WWP2 XCL1 XPNPEP2 YAP1 ZBP1 ZBTB16 ZFYVE19 ZNRD2 ZNRF4 ZP3

Column: mmc8.xlsx-Sheet1-Table_S7_Variation_explained_by_asthma_risk-associated_GPPLs_in_cis_or_trans
Genes (63): ACADSB ACE2 ACOT13 APOA2 ASGR1 BIN2 BRDT CASP8 CD34 CD7 CDSN CEACAM19 CEACAM8 CLC CLEC7A CPA1 CPB1 DUT ECM1 FABP9 GADD45GIP1 GPR15LG HEG1 IGF1R IL10 IL18BP IL1R2 IL33R IL36G IL36R IL4R IL6 IL6R IL7R ITGA5 ITGB2 KLK7 KLK8 L3HYPDH LAG3 LAMP3 LAT LCN2 LY6D MAX MECR MET MTIF3 MUC16 NT5C3A PDCD1 PRG3 PSAPL1 PYDC1 RAB27B SEMA4C SEPTIN8 SLURP1 TLR1 TNFRSF14 TNFRSF4 TSPAN8 WFDC12

Column: mmc9.xlsx-Sheet1-Unnamed_1
Genes (18): ABCA6 ABO ALOX15 ASGR1 CARD10 CFTR DPEP1 FLG GP6 KLK11 NPHS2 PRSS36 PTPN22 SERPINA1 SH2B3 SLC39A8 SPINT1 ST3GAL4

Column: mmc12.xlsx-Sheet1-Table_S11_cis-GPPL_and_asthma_association_statistics
Genes (1840): A1BG AAMDC AARSD1 ABCA2 ABHD14B ABO ACAA1 ACADM ACADSB ACAN ACE ACHE ACOT13 ACOX1 ACP1 ACP5 ACP6 ACRBP ACRV1 ACTA2 ACVRL1 ACY1 ACY3 ACYP1 ADA ADA2 ADAM12 ADAM15 ADAM22 ADAM23 ADAM8 ADAM9 ADAMTS13 ADAMTS15 ADAMTS16 ADAMTS4 ADAMTS8 ADAMTSL2 ADAMTSL4 ADAMTSL5 ADD1 ADGRD1 ADGRE1 ADGRE2 ADGRE5 ADGRG1 ADH1B ADH4 ADIPOQ ADM AFAP1 AFM AFP AGR2 AGRN AGRP AGT AGXT AHCY AHNAK AHNAK2 AHSG AIF1L AK2 AKR1B1 AKR1C4 AKR7L AKT3 ALCAM ALDH1A1 ALDH3A1 ALDH5A1 ALPP AMBN AMBP AMIGO2 AMN AMOTL2 AMPD3 AMY2A AMY2B ANG ANGPT1 ANGPT2 ANGPTL1 ANGPTL3 ANGPTL4 ANGPTL7 ANKMY2 ANKRD54 ANPEP ANXA11 ANXA2 ANXA3 ANXA5 AOC1 AOC3 AP1G2 APBB1IP APCS APEX1 APOA1 APOA2 APOA4 APOBR APOC1 APOD APOE APOF APOH APOL1 APP APPL2 APRT ARB2A AREG ARFIP1 ARG1 ARG2 ARHGAP25 ARHGAP45 ARHGEF10 ARHGEF5 ARL2BP ARSA ARSB ART3 ART5 ASAH1 ASAH2 ASGR1 ASGR2 ASPN ASPSCR1 ASRGL1 ATOX1 ATP5IF1 ATRAID ATRN ATXN10 ATXN3 AXL AZU1 B3GNT7 B4GALT1 B4GAT1 BACC1 BAG3 BAIAP2 BANK1 BCAM BCAN BCAT1 BCHE BCL2L15 BCR BGLAP BID BIN2 BIRC2 BLMH BLNK BLVRB BMP10 BMP6 BMPER BNIP3L BOC BOLA1 BPIFA2 BPIFB1 BPIFB2 BRSK2 BSG BST1 BST2 BTC BTD C19orf12 C1QA C1QL2 C1QTNF1 C1QTNF5 C1QTNF6 C1QTNF9 C1R C1RL C1S C1orf116 C1orf56 C2CD2L C2orf69 C3 C4BPB C5 C6orf58 C8B C9 CA1 CA11 CA12 CA13 CA14 CA2 CA3 CA4 CA5A CA6 CA9 CACNB3 CACYBP CALB1 CALB2 CALCA CALCB CALCOCO1 CALCOCO2 CAMKK1 CANT1 CAPG CAPS CARHSP1 CASP10 CASP3 CASP7 CASP8 CASP9 CAT CBLIF CBLN4 CBS CC2D1A CCDC134 CCDC50 CCDC80 CCER2 CCL11 CCL13 CCL14 CCL15 CCL16 CCL17 CCL18 CCL19 CCL2 CCL20 CCL21 CCL22 CCL23 CCL24 CCL25 CCL26 CCL27 CCL28 CCL3 CCL4 CCL5 CCL7 CCL8 CCN1 CCN2 CCN3 CCN4 CCN5 CCS CD101 CD14 CD160 CD163 CD164 CD164L2 CD1C CD200 CD200R1 CD207 CD209 CD22 CD226 CD244 CD248 CD27 CD274 CD276 CD28 CD2AP CD300A CD300C CD300E CD300LF CD300LG CD302 CD33 CD34 CD36 CD38 CD4 CD40 CD46 CD48 CD5 CD55 CD58 CD59 CD5L CD6 CD63 CD69 CD7 CD70 CD72 CD74 CD79B CD80 CD83 CD84 CD86 CD8A CDA CDC27 CDCP1 CDH15 CDH17 CDH2 CDH23 CDH3 CDH5 CDH6 CDHR1 CDHR2 CDHR5 CDKN1A CDNF CDON CEACAM1 CEACAM16 CEACAM19 CEACAM20 CEACAM21 CEACAM5 CEACAM6 CEACAM8 CELA2A CELA3A CELSR2 CEMIP2 CENPF CEP112 CEP152 CEP170 CEP20 CEP43 CEP85 CERT1 CES1 CES2 CES3 CETN3 CFD CFH CFHR4 CFHR5 CFI CGREF1 CHAC2 CHAD CHCHD10 CHCHD6 CHGA CHGB CHI3L1 CHIT1 CHL1 CHLSN CHMP1A CHMP6 CHRDL2 CIAPIN1 CILP CIT CKAP4 CLC CLEC10A CLEC11A CLEC12A CLEC14A CLEC1A CLEC1B CLEC3B CLEC4A CLEC4C CLEC4D CLEC4G CLEC4M CLEC5A CLEC6A CLEC7A CLGN CLIC5 CLIP2 CLMP CLSTN2 CLSTN3 CLU CMC1 CNDP1 CNP CNPY4 CNTN1 CNTN2 CNTN3 CNTNAP2 COCH COL15A1 COL18A1 COL1A1 COL24A1 COL28A1 COL2A1 COL3A1 COL4A1 COL5A1 COL6A3 COL9A1 COLEC12 COMMD1 COMP COMT COQ7 CPA1 CPA2 CPA4 CPB1 CPB2 CPE CPM CPOX CPPED1 CPQ CPVL CPXM1 CPXM2 CR1 CR2 CRACR2A CRADD CREG1 CRELD1 CRELD2 CRH CRHBP CRIM1 CRIP2 CRNN CRTAC1 CRTAM CRYBB1 CRYGD CRYM CRYZL1 CSF1 CSF1R CSF2 CSF2RB CSF3 CSF3R CSPG4 CST1 CST3 CST5 CST6 CSTB CTBS CTF1 CTHRC1 CTRB1 CTRC CTRL CTSC CTSD CTSE CTSF CTSH CTSL CTSO CTSS CTSV CTSZ CWC15 CX3CL1 CXADR CXCL1 CXCL10 CXCL11 CXCL12 CXCL13 CXCL14 CXCL16 CXCL17 CXCL5 CXCL6 CXCL8 CXCL9 CYB5R2 CYTL1 DAG1 DAPK2 DAPP1 DARS1 DBI DBNL DCBLD2 DCC DCTPP1 DCXR DDAH1 DDC DDHD2 DDI2 DDT DECR1 DFFA DGCR6 DHRS4L2 DKK1 DKK3 DKK4 DKKL1 DLK1 DLL1 DMP1 DNAJA4 DNAJB1 DNAJB6 DNAJC21 DNAJC6 DNER DNM1 DNMBP DNPEP DNPH1 DOC2B DOK2 DPEP1 DPEP2 DPP10 DPP4 DPP6 DPP7 DPT DPY30 DRAXIN DRC8 DSC2 DSCAM DSG2 DSG3 DSG4 DTD1 DTX3 DTYMK DUSP29 DYNLT1 EBAG9 ECE1 ECHDC3 ECHS1 ECI2 ECM1 EDAR EDDM3B EDIL3 EDN1 EFCAB14 EFEMP1 EFHD1 EFNA1 EFNA4 EGF EGFL7 EGFLAM EGFR EGLN1 EHBP1 EHD3 EIF2AK2 EIF2AK3 EIF4G3 EIF5 ELAC1 ELN ELOA ENAH ENDOU ENG ENO1 ENO2 ENO3 ENPEP ENPP2 ENPP5 ENPP6 ENPP7 ENSA ENTPD2 ENTPD5 ENTR1 EPHA1 EPHA2 EPHA4 EPHB4 EPHB6 EPHX2 EPO EPS8L2 ERBB2 ERBB3 ERBB4 ERC2 EREG ERI1 ERMAP ERN1 ERP44 ESAM ESM1 ESYT2 EVI5 EXTL1 EZR F10 F11 F11R F12 F13B F2 F2R F3 F7 FABP1 FABP2 FABP3 FABP4 FABP5 FABP6 FABP9 FADD FAM13A FAM171B FAM20A FAM3B FAM3C FAM3D FAP FAS FASLG FBLN2 FBN2 FBP1 FCAMR FCAR FCER1A FCER2 FCGR2A FCGR2B FCGR3B FCN1 FCN2 FCRL1 FCRL2 FCRL3 FCRL5 FCRL6 FCRLB FES FETUB FGA FGF2 FGF21 FGF23 FGF5 FGFBP1 FGFBP2 FGFBP3 FGFR2 FGFR4 FGL1 FGR FHIT FIS1 FKBP14 FKBP1B FKBP4 FKBP5 FKBP7 FLRT2 FLT1 FLT3 FLT4 FN1 FNDC1 FOLH1 FOLR1 FOLR2 FOLR3 FOXJ3 FOXO1 FRZB FSHB FST FSTL1 FSTL3 FTCD FUCA1 FUOM FURIN FUT8 FXN FXYD5 GAL GALNT10 GALNT2 GALNT3 GALNT5 GALNT7 GART GAS2 GAS6 GASK1A GATD3 GBP1 GBP2 GBP4 GC GCHFR GCLM GCNT1 GDF15 GDNF GFAP GFER GFRA1 GFRA2 GFRA3 GGACT GGCT GGH GGT1 GGT5 GHRL GIMAP7 GIMAP8 GIPC2 GIPC3 GIT1 GLB1 GLO1 GLRX GLRX5 GLT8D2 GM2A GMFG GMPR GMPR2 GNAS GNLY GNPDA1 GNPDA2 GOLGA3 GOLM2 GORASP2 GP1BA GP1BB GP2 GP5 GP6 GPA33 GPC1 GPC5 GPD1 GPHA2 GPIHBP1 GPNMB GPR158 GPR15LG GPR37 GPRC5C GRAP2 GRHPR GRIK2 GRK5 GRN GRP GSN GSR GSTA1 GSTA3 GSTM4 GSTP1 GSTT2B GUCA2A GUSB GZMA GZMB GZMH HADH HAGH HAVCR1 HAVCR2 HBQ1 HBZ HCLS1 HDDC2 HDGF HEBP1 HEG1 HEXIM1 HGF HGFAC HIP1R HJV HMBS HMCN2 HMOX1 HMOX2 HNMT HPCAL1 HPGDS HPSE HRC HRG HS1BP3 HS3ST3B1 HS6ST1 HSBP1 HSD17B14 HSDL2 HSPA2 HSPB1 HSPG2 HYAL1 HYOU1 ICAM1 ICAM2 ICAM3 ICAM4 ICAM5 ICOSLG IDI2 IDO1 IDUA IFI30 IFIT3 IFNAR1 IFNGR1 IFNGR2 IFNLR1 IGDCC4 IGF1R IGF2R IGFBP2 IGFBP3 IGFBP6 IGFBP7 IGFBPL1 IGHMBP2 IGSF21 IGSF3 IGSF8 IGSF9 IL10 IL10RA IL10RB IL12B IL12RB1 IL15RA IL16 IL17C IL17D IL17F IL17RA IL17RB IL18 IL18BP IL18R1 IL19 IL1R1 IL1R2 IL1RAP IL1RN IL20RA IL20RB IL22 IL22RA1 IL2RA IL31RA IL32 IL33 IL33R IL34 IL36A IL36G IL36R IL4R IL5RA IL6R IL6ST IL7 IL7R IMMT IMPA1 INHBB INHBC INPP1 INPP5D INSL4 INSL5 IPCEF1 IQGAP2 IRAK4 ISLR2 ISM1 IST1 ITGA11 ITGA2 ITGA6 ITGAL ITGAM ITGAV ITGB2 ITGB5 ITGB6 ITGB7 ITGBL1 ITIH1 ITIH3 ITIH4 ITIH5 ITPA ITPR1 JAM2 JAM3 KAZALD1 KDR KEL KHK KIAA0319 KIF1C KIR2DL2 KIR2DL3 KIR2DS4 KIR3DL1 KIR3DL2 KIRREL2 KIT KITLG KLB KLK1 KLK10 KLK11 KLK12 KLK13 KLK14 KLK15 KLK3 KLK4 KLK6 KLK7 KLK8 KLKB1 KLRB1 KLRD1 KLRF1 KLRK1 KRT19 KRT5 KYAT1 KYNU LACRT LACTB2 LAG3 LAIR1 LAMA4 LAMB1 LAMP1 LAMP3 LATS1 LAYN LBP LCAT LCN15 LCN2 LCP1 LDLRAP1 LECT2 LEFTY2 LEPR LGALS1 LGALS3 LGALS3BP LGALS4 LGALS8 LGALS9 LGMN LHB LHPP LIFR LILRA2 LILRA3 LILRA5 LILRA6 LILRB1 LILRB2 LILRB4 LILRB5 LIPF LMOD1 LONP1 LPCAT2 LPL LPO LRCH4 LRG1 LRIG1 LRIG3 LRP11 LRPAP1 LRRC25 LRRC38 LRRFIP1 LRRN1 LRTM2 LSP1 LTA4H LTBP2 LTBP3 LTBR LUZP2 LXN LY6D LY9 LY96 LYAR LYPD3 LYSMD3 LYVE1 LYZL2 LZTFL1 M6PR MAD1L1 MAMDC2 MAMDC4 MAN1A2 MAN2B2 MANF MANSC4 MAP2 MAP2K1 MAP4K5 MAPK13 MAPK9 MAPKAPK2 MARCO MASP1 MATN2 MATN3 MAVS MAX MBL2 MCAM MCEE MCEMP1 MCFD2 MDH1 MDK MECR MEGF10 MEGF11 MEGF9 MEP1A MEP1B MEPE MERTK MET METAP1D MFAP4 MFAP5 MFGE8 MGLL MGMT MIA MICALL2 MIF MINDY1 MINK1 MITD1 MME MMP1 MMP10 MMP12 MMP13 MMP3 MMP7 MMP8 MMP9 MMUT MOCS2 MPHOSPH8 MPI MPO MRC1 MRI1 MSLN MSMB MSR1 MSRA MSTN MTHFD2 MTHFSD MTIF3 MTSS2 MTUS1 MUC13 MUC16 MUC2 MVK MXRA8 MYDGF MYOC MYOM2 MYOM3 MZB1 NAA80 NAAA NADK NAGA NAGK NAGPA NAP1L4 NAPRT NBL1 NBN NCAM1 NCAM2 NCAN NCF2 NCR1 NCR3LG1 NCS1 NECTIN2 NECTIN4 NELL1 NELL2 NEO1 NEXN NFASC NFATC1 NFE2 NFKB1 NFKBIE NFU1 NHERF1 NHERF2 NHLRC3 NID1 NID2 NINJ1 NIT1 NIT2 NME3 NMI NMNAT1 NOMO1 NOS1 NOS2 NOTCH1 NOTCH2 NOTCH3 NPC2 NPDC1 NPHS1 NPL NPPB NPTX1 NPTX2 NPTXR NPY NRCAM NRP1 NRP2 NRTN NSFL1C NT5C NT5C3A NT5E NTF3 NTRK2 NTRK3 NUB1 NUCB2 NUDT16 NUDT2 NUDT5 NUMB NXPH3 OBP2B OCLN ODAM OGA OGFR OGN OLFM4 OLR1 OMD OMG OMP OPLAH OPTC ORM1 OSCAR OSM OSMR OSTN OTOA OXT P4HB PACS2 PADI2 PADI4 PAEP PAFAH2 PAG1 PALM PALM2AKAP2 PAMR1 PAPPA PARD3 PARK7 PARP1 PAXX PBLD PCBD1 PCDH1 PCDH12 PCDH17 PCDH7 PCDH9 PCDHB15 PCOLCE PCSK7 PCSK9 PDCD1 PDCD1LG2 PDCD5 PDCD6 PDE5A PDGFA PDGFC PDGFRA PDGFRB PDIA3 PDIA4 PDIA5 PDZD2 PDZK1 PEAR1 PEBP1 PECR PENK PEPD PER3 PF4 PFKFB2 PGA4 PGD PGF PGLYRP1 PGLYRP2 PGLYRP4 PHACTR2 PHYKPL PI16 PI3 PIBF1 PIGR PIK3AP1 PIK3IP1 PILRA PILRB PINLYP PKD1 PKD2 PKLR PKN3 PLA2G10 PLA2G15 PLA2G1B PLA2G2A PLA2G4A PLA2G7 PLAT PLAU PLAUR PLB1 PLCB2 PLEKHO1 PLG PLIN1 PLIN3 PLSCR3 PLTP PLXDC1 PLXDC2 PLXNA4 PLXNB2 PM20D1 PMM2 PMVK PNLIPRP1 PNLIPRP2 PNMA1 PODXL PODXL2 POMC PON1 PON2 PON3 POSTN PPBP PPCDC PPL PPM1F PPP1R14A PPP1R14D PPP2R5A PRAP1 PRCP PRDX1 PRDX2 PRDX3 PRDX5 PRDX6 PRELP PRG2 PRG3 PRKAB1 PRKAR2A PRKG1 PRND PROC PROCR PROK1 PROS1 PRR4 PRRT3 PRSS2 PRSS22 PRSS27 PRSS53 PRSS8 PRTFDC1 PRTG PRTN3 PSAP PSAPL1 PSCA PSMD9 PSME1 PSME2 PSMG3 PSMG4 PSRC1 PSTPIP2 PTGDS PTGES2 PTGR1 PTH1R PTK7 PTN PTPRB PTPRC PTPRF PTPRH PTPRK PTPRM PTPRN2 PTPRR PTPRS PTPRZ1 PTRHD1 PTS PTX3 PVALB PVR PXDNL PXN PYDC1 PYY PZP QDPR QPCT QSOX1 RAB11FIP3 RAB2B RAB44 RAB6A RABEP1 RABEPK RABGAP1L RAD23B RALB RALY RANBP1 RARRES1 RARRES2 RASSF2 RBKS RBM17 RBP1 RBP2 RBP5 RBP7 RBPMS2 RECK REEP4 REG1A REG1B REG3A REG3G REG4 RELT REN RET RETN RGMA RGMB RHOC RIDA RIGI RILP RILPL2 RLN2 RNASE1 RNASE10 RNASE3 RNASE4 RNASE6 RNASEH2A RNASET2 RNF149 RNF43 ROBO1 ROBO2 ROBO4 ROR1 RPA2 RPE RPL14 RRM2B RSPO1 RSPO3 RTBDN RTN4IP1 RTN4R RWDD1 S100A11 S100A12 S100A13 S100A14 S100A16 S100A3 S100A4 S100P SAA4 SAMD9L SAT2 SAXO6 SBSN SCAMP3 SCARA5 SCARB2 SCARF1 SCARF2 SCG3 SCGB1A1 SCGB3A1 SCGB3A2 SCLY SCN4B SCPEP1 SCRG1 SCRN1 SDC1 SDC4 SDCCAG8 SDHB SDK2 SEC31A SEL1L SELE SELENOP SELL SELP SELPLG SEMA3F SEMA4C SEMA4D SEMA6C SEMA7A SEPTIN8 SEPTIN9 SERPINA1 SERPINA11 SERPINA12 SERPINA3 SERPINA4 SERPINA5 SERPINA6 SERPINA9 SERPINB1 SERPINB5 SERPINB6 SERPINB8 SERPINB9 SERPINC1 SERPIND1 SERPINE1 SERPINE2 SERPINF1 SERPINF2 SERPING1 SERPINH1 SERPINI1 SERPINI2 SESTD1 SETMAR SEZ6 SEZ6L SEZ6L2 SF3B4 SFRP1 SFRP4 SFTPA1 SFTPA2 SFTPD SGSH SH2B3 SH3BP1 SH3GLB2 SHBG SHH SHISA5 SHMT1 SHPK SIAE SIGLEC1 SIGLEC10 SIGLEC5 SIGLEC6 SIGLEC7 SIGLEC8 SIL1 SIRPA SIRPB1 SIRT2 SKAP1 SLA2 SLAMF1 SLAMF6 SLAMF7 SLAMF8 SLC16A1 SLC27A4 SLC39A14 SLC39A5 SLC4A1 SLIT2 SLITRK1 SLITRK6 SLMAP SLURP1 SMAD3 SMOC1 SMOC2 SMPD1 SMPDL3A SNAP25 SNAP29 SNCG SNED1 SNX15 SNX18 SNX2 SNX9 SOD1 SOD2 SOD3 SORCS2 SORD SORT1 SOST SPAG1 SPARC SPARCL1 SPESP1 SPINK1 SPINK2 SPINK4 SPINK5 SPINK6 SPINK8 SPINT1 SPINT2 SPINT3 SPOCK1 SPON1 SPON2 SPP1 SPRED2 SPRR3 SPRY2 SPTLC1 SSC4D SSC5D SSNA1 ST13 ST3GAL1 ST6GAL1 STAB2 STAMBP STAT2 STC1 STC2 STK4 STX16 STX7 STX8 STXBP1 SUGP1 SULT1A1 SULT2A1 SUMF1 SUMF2 SUOX SUSD1 SUSD2 SUSD4 SUSD5 SV2A SWAP70 TACC3 TACSTD2 TAFA5 TALDO1 TBC1D17 TBC1D23 TBCA TBCC TCL1A TCN1 TCN2 TCOF1 TCTN3 TDP1 TDRKH TEF TEK TEX101 TF TFF1 TFF2 TFF3 TFPI TFPI2 TFRC TG TGFA TGFB1 TGFB2 TGFBI TGFBR2 TGFBR3 TGM2 TGOLN2 THBD THBS2 THBS4 THOP1 THPO THSD1 THTPA THY1 TIE1 TIGAR TIGIT TIMD4 TIMM10 TIMP2 TIMP3 TIMP4 TINAGL1 TIPE2 TJAP1 TK1 TLR1 TLR3 TLR4 TMED8 TMEM106A TMEM132A TMEM25 TMPRSS11D TMPRSS15 TMPRSS5 TNC TNFAIP2 TNFAIP8 TNFRSF10A TNFRSF10B TNFRSF10C TNFRSF11A TNFRSF11B TNFRSF12A TNFRSF13B TNFRSF13C TNFRSF14 TNFRSF17 TNFRSF19 TNFRSF1A TNFRSF1B TNFRSF21 TNFRSF4 TNFRSF8 TNFRSF9 TNFSF10 TNFSF11 TNFSF12 TNFSF13 TNFSF13B TNFSF14 TNFSF8 TNR TOP2B TOR1AIP1 TP53 TP53I3 TPK1 TPMT TPP1 TPPP3 TPR TPSD1 TRAF2 TRDMT1 TREH TREM2 TREML2 TRIM21 TRIM25 TRIM5 TRIM58 TSC22D1 TSPAN1 TSPAN15 TSPAN8 TSPYL1 TST TTF2 TTR TWF2 TXN TXNDC15 TXNDC5 TXNDC9 TXNRD1 TYMP TYRO3 TYRP1 UBAC1 UBE2L6 UBXN1 ULBP2 UMOD UNC5D UPB1 UROD UROS USP28 USP8 UXS1 VAMP5 VAMP8 VASH1 VASN VAT1 VAV3 VCAM1 VCAN VCPKMT VEGFA VEGFB VEGFC VGF VIT VMO1 VNN1 VNN2 VSIG10 VSIG10L VSIG2 VSIR VSNL1 VSTM1 VSTM2L VTCN1 VTI1A VWA1 VWC2 VWC2L VWF WARS1 WASF1 WASF3 WASHC3 WFDC1 WFDC12 WFDC2 WFIKKN1 WFIKKN2 WIF1 WNT9A WWP2 XCL1 XRCC4 YAP1 YES1 YOD1 ZBP1 ZBTB16 ZFYVE19 ZP3

Column: mmc13.xlsx-Sheet1-Table_S12_Protein_IVs_for_MR_effects_on_protein_levels_and_asthma_risk
Genes (16): CLEC7A ECM1 GCHFR IL1R1 IL33R IL36R IL4R IL6R IL7R ITGAV PDCD1 TDRKH TLR1 TNFRSF8 TNFSF12 TSPAN8

Column: mmc14.xlsx-Sheet1-Table_S13_MR_results_for_protein_levels_exposure_and_asthma_risk_outcome
Genes (15): CLEC7A ECM1 GCHFR IL1R1 IL33R IL36R IL4R IL6R IL7R ITGAV PDCD1 TLR1 TNFRSF8 TNFSF12 TSPAN8

Column: mmc15.xlsx-Sheet1-Table_S14_Correlation_between_TSPAN8_protein_levels_and_56_proteins_that_share_a_pQTL_with_TSPAN8
Genes (56): ACHE ADAM15 AMY2B BOC BPIFA2 BTD CA12 CD200 CD207 CD74 CDH1 CEACAM5 CGREF1 CNTNAP2 CSF2RB CTHRC1 CUZD1 CXADR DDR1 EPCAM F3 FAM3D FGF19 GALNT3 GP2 GPA33 HEG1 IGSF3 ISLR2 ITGB1 LIFR MCAM NAGPA PCDH17 PIGR PKD1 PLAUR PNLIP PRAP1 PRSS27 PTPRB REG1A REG1B S100A14 S100A16 SELE SLC51B SMAD5 SORT1 SPON1 TLR4 TMPRSS15 TNFRSF1A TSPAN1 TYRO3 VTCN1

Column: mmc17.xlsx-Sheet1-Table_S16_cis-GPPLs_significantly_associated_with_quantitative_traits_in_asthma_cases_or_controls
Genes (129): ABO ADGRE5 ADM ANGPT1 AP1G2 APBB1IP APOC1 APOH C5 CASP10 CCL17 CCL24 CCL26 CD101 CD200R1 CD209 CD22 CD226 CD300LF CD300LG CD302 CD33 CD48 CD5 CD7 CDA CDKN1A CEACAM8 CLEC4M CSF2 CSF3R CST6 CTSS CXCL1 CXCL10 CXCL12 CXCL16 CXCL6 DLK1 EFEMP1 EGF EGLN1 ENG FCGR2A FCGR3B FCN1 FES FGA FGFR4 FKBP1B FUCA1 FURIN GC GIMAP7 GIPC2 GNPDA1 GSTT2B HSPB1 ICAM1 ICAM3 ICAM4 ICAM5 ICOSLG IL16 IL18R1 IL1R1 IL1R2 IL1RAP IL1RN IL33R IL36R IL4R IL5RA IL7R INPP5D ITGA2 ITGAL ITIH4 KHK LAYN LGALS3 LRRC25 LSP1 LTBR LY9 MEGF9 MFAP4 MPO NAGK NAP1L4 NECTIN4 PAXX PDCD1 PIK3IP1 PKN3 PLA2G15 PLXDC1 PRKAB1 PRSS53 PVALB S100A12 SEL1L SELL SHISA5 SIGLEC5 SIRPA SSC4D SUSD5 SWAP70 TFPI TGOLN2 TIE1 TIMD4 TIMP4 TLR1 TNFRSF10C TNFRSF11B TNFRSF13B TNFRSF13C TNFRSF8 TNFSF13B TNFSF8 TP53I3 TPSD1 TSPAN8 TST VASN VAT1 VSIR
